Source: Rummagene, which extracts columns of genes from supplementary tables. Genes are given as human symbols even where the study used another organism, and not in the table's order.

Genes (13): BIRC6, BRCA2, CDKN2A, DIDO1, EVX1, KCNJ12, MAML1, MMP13, MMP21, MSI1, MUC1, TP53, ZCCHC12
Column: 13000_2019_Article_875.nxml--Gene
Caption: survival less than 5%. It has a variable prevalence based on geographical districts from 20/**1**  All of the involved markers in esophageal cancer susceptibility among the Iranian patientseIF4EMSI1MUC1MMP13MMP21BRUCEP16P53KCNJ12DIDO1CDKN2AMAML1MAML1, TWIST1EGFR, PYGO2SALL4, SOX2Cripto-1EVX1SIZN1miR-93miR-143miR-371–373Linc-RORmiR-27aBRCA2MAGE-A4

Paper: PMC6717340
